Gene lists read by software from the paper's tables and supplementary files (Rummagene). Names were converted to human gene symbols, whatever the organism studied; row order is not kept.

Genes (5): APC, BRAF, PIK3CA, SMAD4, TP53
Column: main.nxml-Table_2-Mutated_gene_pathway

Paper: PMC11298932
